Source: Rummagene, which extracts columns of genes from supplementary tables. Genes are given as human symbols even where the study used another organism, and not in the table's order.

Genes (7): PTEN, FAT2, FAT1, KMT2C, KRAS, FAM135B, HERC2
Column: 44318_2024_262_MOESM3_ESM.pdf-0-Unnamed_3

Genes (298): FAT1, TXNIP, MAP3K4, AXIN2, TSC2, ZFP36L1, DICER1, ASXL2, BCL2, SCAF4, COL5A1, SPOP, ACVR2A, PTPN11, MSH3, BCOR, IL7R, KEL, ABL1, AXIN1, NSD2, USP9X, CDKN2A, TMSB4X, NRAS, PTPDC1, RAD21, KIT, SPTA1, PTEN, ATM, BCL2L11, BRD7, NF2, AJUBA, ARID5B, FGFR1, MAX, CYLD, SOX9, BRAF, GNAS, CUL1, ERBB3, SMAD4, PLCG1, KEAP1, DACH1, RASA1, TCF7L2, FOXQ1, KMT2A, TLR4, MYD88, SF1, FLNA, PTCH1, THRAP3, EPAS1, MUC6, IL6ST, ARID2, RHOA, KMT2C, PIK3R1, LZTR1, KRT222, KDM5C, HGF, GATA3, PIK3CG, BAP1, CHD3, RB1, DMD, TGIF1, PHF6, PPM1D, MYC, PIK3R2, FGFR2, RARA, H1-4, PRKAR1A, HLA-B, PDS5B, ARID1A, RAF1, ALK, ARHGAP35, KLF5, CARD11, CTCF, CDH1, MSH6, MET, MGA, SMAD2, CDKN1A, ZCCHC12, EEF2, CUL3, NCOR1, CBFB, PTPRC, IRF6, GRIN2D, H3-5, SMC3, TNFAIP3, MAP2K4, HRAS, RBM10, NF1, CDK12, RHOB, RPS6KA3, SETBP1, GTF2I, MAPK1, RIT1, MAP3K1, SMARCB1, PSIP1, SOX17, ATF7IP, ZFHX3, RHEB, CHD8, STAG2, SETD2, KMT2D, APOB, ZFP36L2, H1-2, ATRX, EPHA2, MYH9, FBXW7, JAK1, CHEK2, MLH1, PPP6C, NUP93, MTOR, DDX3X, ERBB2, NFE2L2, INPPL1, ZNF133, VHL, ALB, WT1, ATXN3, SMARCA4, CD79B, RUNX1, AR, SIN3A, U2AF1, KANSL1, CASP8, ERCC2, PMS2, PLXNB2, CHD4, GABRA6, CCND1, EP300, RPL22, FUBP1, CNBD1, POLE, CDK4, IDH2, TP53, PPP2R1A, MYCN, CDKN1B, PIK3CA, NUP133, BRCA1, POLRMT, HUWE1, CEBPA, TBX3, PBRM1, ASXL1, PIM1, ACVR1B, SF3B1, MACF1, JAK3, RXRA, DHX9, GNAQ, B2M, CDKN2C, CACNA1A, MSH2, ELOC, DAZAP1, JAK2, APC, CNOT9, ACVR1, CTNND1, RNF43, FOXA2, FOXA1, CSDE1, LATS2, FGFR3, TET2, TAF1, POLQ, EGR3, MEN1, NPM1, SRSF2, GPS2, UNCX, EZH2, PGR, EPHA3, PTMA, SOS1, ELF3, TENT5D, NOTCH2, NSD1, TRAF3, MAP2K1, PTPRD, KRAS, RPL5, AMER1, PIK3CB, ZBTB7B, TBL1XR1, RET, XPO1, BRCA2, EEF1A1, PMS1, IRF2, ZMYM2, SMARCA1, IDH1, ZNF750, ESR1, ARAF, GNA11, FLT3, TCF12, EIF1AX, HLA-A, PLCB4, KMT2B, CTNNB1, BTG2, AKT1, CD70, CIC, MGMT, MECOM, NOTCH1, ZMYM3, TSC1, H3-3A, KDM6A, PDGFRA, ZBTB20, NIPBL, ATR, RRAS2, SMC1A, STK11, RNF111, MED12, LEMD2, EGFR, LATS1, RFC1, GNA13, CREB3L3, DIAPH2, SPTAN1, TGFBR2, CREBBP, RAC1, PCBP1, ZC3H12A, CYSLTR2, PAX5, ERBB4, DNMT3A, KIF1A
Column: 44318_2024_262_MOESM5_ESM.xlsx-Dataset_EV1-Dataset_EV1_Related_to_Appendix_Fig_S1A

Genes (60): KMT2A, NBEA, FAM135B, HERC2, MAP2, DCC, ZFHX3, CTNNB1, SETD2, RANBP2, KRAS, RUNX1T1, BRCA2, FAT4, PTPRD, RNF213, ERBB4, POLQ, CHD4, CREBBP, ZNF521, MGA, ATM, FAT1, EP300, BRAF, CDH10, NIPBL, ARID1A, FBXW7, PIK3CA, NF1, SPEN, FN1, KMT2C, NOTCH1, KMT2D, NSD1, TP53, FAT3, PCDH17, GRIN2A, UBR5, NCOR1, PBRM1, HSPG2, FAT2, PTPRT, EPHA3, FBN2, TRRAP, PTPRB, KMT2B, PREX2, ATRX, PEG3, BIRC6, APC, LRP1B, PTEN
Column: 44318_2024_262_MOESM6_ESM.xlsx-Dataset_EV2-Dataset_EV2_Related_to_Fig_1A_and_Appendix_Fig_S1C

Genes (170): PIK3R1, RBFOX3, DDX17, HNRNPH3, RBM42, PRPF19, NOVA2, CLK1, KHDRBS1, CCNL2, SRSF5, CIRBP, CELF1, JMJD6, EIF4A3, ERN1, MAGOH, SLC38A2, HNRNPH2, PTBP3, WDR77, HNRNPF, RBM10, RBFOX2, SMN1, SRRM4, ATXN7L3, FASTK, ZFP64, ENY2, SLC39A5, RPS26, KHDRBS2, RNPS1, HNRNPLL, SF1, RBM4, TAF6L, RPS13, TRA2B, METTL16, HNRNPA2B1, SON, CLK2, ACIN1, SLIRP, NPM1, FUS, TAF12, AKT2, ZPR1, PUF60, FMR1, NUP98, KHDRBS3, SF3B5, RBMX, SRSF1, RBM11, RBM20, SF3B4, SRSF3, ZC3H10, RBM12, SUPT7L, LMNTD2, RBM7, CELF2, HNRNPA0, MBNL1, NOVA1, PQBP1, ARB2A, MYOD1, HNRNPK, NCBP1, RBM22, TMBIM6, MBNL2, ATXN7, MBNL3, DAZAP1, RBM5, ESRP1, BRDT, RBM24, RBMXL1, RBFOX1, DDX5, KAT2B, KAT2A, AHNAK, YTHDC1, CLNS1A, FAM50A, HMX2, NUCLEOLIN, PTBP1, CLK4, FXR1, SRSF12, SNRNP70, SETX, RRP1B, ESRP2, ZBTB7A, POLR2A, HNRNPU, SRSF2, CLK3, CELF5, TAF9, TRRAP, SNW1, HNRNPH1, WTAP, U2AF2, HABP4, ILDR2, PCBP4, HNRNPL, HSPA8, RBM47, DYRK1A, PTBP2, TAF5L, QKI, PRMT5, USP22, NSRP1, TADA3, CELF3, SRSF9, RBM8A, CELF6, RBM38, SAP18, SRRM1, METTL4, SRSF7, REST, RBM39, TADA1, SGF29, LARP7, RBM15, CDK12, RBM25, CCNL1, CELF4, FXR2, RBM3, SRSF4, SF3B3, TADA2B, ILDR1, RBM15B, GRSF1, THRAP3, SRSF10, AFF2, C1QBP, RBMXL2, TIA1, PRDX6, PRX, TRA2A, SRSF6, SFSWAP, TAF10
Column: 44318_2024_262_MOESM10_ESM.xlsx-Dataset_EV6-Dataset_EV6_Related_to_Fig_2A_and_EV1A

Paper: PMC11574163
